Paper: PMC6579991
Source: Rummagene, which extracts columns of genes from supplementary tables. Genes are given as human symbols even where the study used another organism, and not in the table's order.

Column: mmr-20-01-0495.nxml--Gene_symbol
Caption: Inc. according to the manufacturer's protocol. The primers used for qPCR are listed in **Table I**  Primers used in the reverse transcription-quantitative PCR analysisGAPDHIL-6TNF-αIL-1βIL-18BaxMMP-9Bcl-2Caspase-3
Genes (5): MMP9, IL6, BCL2, IL18, GAPDH
